Gene lists read by software from the paper's tables and supplementary files (Rummagene). Names were converted to human gene symbols, whatever the organism studied; row order is not kept.

Genes (9): DNMT3A, TET2, NPM1, TP53, ASXL1, IDH2, RUNX1, NRAS, CEBPA
Column: 41698_2025_Article_804.nxml-Table_1-Gene_mutations

Paper: PMC11791072
